Paper: PMC4169013
Gene lists read by software from the paper's tables and supplementary files (Rummagene). Names were converted to human gene symbols, whatever the organism studied; row order is not kept.

Column: epi-9-1212.nxml--Unnamed_1
Caption: **Table 2**  Table 2. The Thirty Most Significantly Associated Probes in Case and Control AnalysesGeneC10orf35HNRNPA1GDAP1SEMA4D*GFI1LOC010927881*SCD1*CUGBP2CYP21A2*C11orf75PTK2*TMEM181PPIFTNFRSF10B*SNHG11SELPLGRPL12TRIM8NENF*TNFRSF8*FAM50BZMIZ1STK38LSTAT5AATG16L2LOC102467146*RPL31PHC2TBC1D16TPST1
Genes (20): ATG16L2, CELF2, FAM241B, FAM50B, GDAP1, GFI1, HNRNPA1, PHC2, PPIF, RPL12, RPL31, SELPLG, SMCO4, STAT5A, STK38L, TBC1D16, TMEM181, TPST1, TRIM8, ZMIZ1

Column: epi-9-1212-s02.xls-Top1000genenames-UCSC_REFGENE_NAME; epi-9-1212-s02.xls-Top1000genenames-Non-Redundant
Genes (599): A2ML1, A4GNT, AARS2, ABR, ABTB2, ACOT7, ACTMAP, ACTN1, ADGRD1, ADM5, AFMID, AHCYL2, AHDC1, AHRR, AIM2, AKR1A1, ALDH16A1, ALDH3B2, ALKBH5, ANAPC13, ANKRD11, ANKRD39, ANKRD44, ANXA1, ANXA4, AOPEP, APBB1, APBB2, APLP2, ARAP1, ARF1, ARHGAP1, ARHGAP26, ARHGEF2, ARHGEF3, ARHGEF7, ARID1A, ARIH2, ARL8B, ARMC5, ARRB2, ARSB, ARSG, ASPSCR1, ATG16L2, ATG4D, ATP2C1, ATXN1, ATXN10, AUTS2, B4GALT1, B4GALT2, BANP, BCDIN3D, BLK, BMX, BNIP5, BRD4, BTF3, BTG2, C10orf105, C10orf95, C11orf86, C17orf75, C1orf174, C5AR2, C8orf58, CACNA1C, CALR, CANX, CARD11, CARMIL1, CASZ1, CBFA2T3, CCDC12, CCDC71, CCL1, CCND2, CCND3, CCNL2, CCR5, CD19, CD22, CD58, CD5L, CD68, CD69, CD79B, CD81, CDC42BPB, CDC42SE1, CDK19, CDKAL1, CDPF1, CDYL, CELF2, CENPB, CEP41, CGN, CHD8, CHI3L2, CHLSN, CHN2, CIMAP1B, CLASP1, CLEC16A, CNBP, CNDP2, COG2, COG3, COQ8B, CPD, CPEB3, CR1L, CRACDL, CRADD, CRHR1, CSF2, CSGALNACT1, CTNNBIP1, CUEDC1, CUL9, CUX1, CXCR5, CYFIP2, CYGB, CYRIA, DAAM2, DAGLB, DCAF5, DCUN1D2, DDAH2, DDC, DENND1B, DENND2D, DGKZ, DHCR24, DHDH, DHRS9, DLEU7, DMTN, DNAJB6, DNAJC11, DNM3, DNMT3A, DNTT, DOK1, DOK2, DPP3, DPYSL2, DRC10, DTX1, DZIP1, EBF1, EBF3, ECHDC2, EEIG1, EEIG2, EFTUD2, EGFL7, EHD4, EIF2AK2, EIF4G1, ELMO1, EMP1, ENPP2, ENSA, EOGT, EP400, EPB41L1, EPB41L5, EPC1, EPN1, ESRP2, ETV6, EVA1B, EVC2, EVL, EXT1, F2RL3, FAAP20, FAM131A, FAM178B, FAM180B, FAM241B, FAM50B, FAM53B, FARS2, FBXL13, FBXW7, FCGRT, FCMR, FCRLB, FGD2, FGF2, FKBP5, FLCN, FLI1, FLOT1, FNDC3B, FURIN, GABRD, GALE, GALNS, GALNT2, GALNT7, GAMT, GAS7, GCSAM, GDAP1, GDPD3, GFI1, GLB1, GLRX, GLYCTK, GNB3, GNG7, GNPTAB, GOT2, GPANK1, GPR55, GPT2, GPX4, GRK6, GSAP, GTPBP2, HCN3, HDAC4, HEXIM1, HIP1, HIPK1, HIVEP3, HMGA1, HMGXB3, HMHB1, HNRNPA1, HPCAL1, HS3ST1, HSD11B1, HTT, HYAL1, HYAL2, ICMT, IDH3G, IFT54, IGF1R, IL10RA, IL12B, IL17RE, IL1RN, IL31RA, IL4R, INHBE, INPP5F, INTS1, IRAK2, IRS2, ISG20, ITGAX, ITGB5, ITPK1, ITPKB, ITPRIP, JARID2, JAZF1, JDP2, KANSL2, KCNMA1, KCNMB3, KCNQ1, KIF14, KIF21B, KIT, KLC2, KRT17, KRT7, KRT80, LDHB, LDLRAD4, LENEP, LENG8, LEPROTL1, LMO4, LPIN1, LRP5, LRRC2, LRRC41, LRRFIP1, LSP1, MACROD2, MAD1L1, MAML2, MAML3, MAP2K3, MBD6, MBNL1, MCC, ME3, METTL23, MFSD1, MFSD12, MGMT, MGRN1, MIDEAS, MIS18BP1, MLH1, MLXIP, MPO, MRPS18A, MS4A3, MSI2, MTA1, MUC4, MUS81, MYCBP2, MYEOV, MYL6, MYLK, MYO1A, MYPN, NACA, NADK, NANOG, NAT16, NAV1, NAXE, NBEAL2, NCALD, NCF2, NCOR2, NDUFV1, NECAB2, NEDD9, NEK9, NFE2, NFE2L2, NFE2L3, NFIL3, NFIX, NIBAN1, NKG7, NLK, NME2, NOD2, NOTCH1, NPEPL1, NPFFR1, NPM1, NR1D1, NRARP, NRM, NRSN2, NRXN2, NSD1, NT5DC3, NUPR1, OBSL1, ODAD4, OLFML1, OSBPL5, P2RY6, PAK4, PANK2, PCTP, PDE3A, PFKFB3, PFKP, PHC2, PHF21A, PHGDH, PIK3CD, PILRA, PILRB, PIP5K1C, PITPNM2, PLAU, PLBD1, PLD4, PLEC, PLEKHG3, PLEKHG5, PLSCR1, PLXNA4, PMAIP1, PMF1, PNPLA1, PPIF, PPOX, PPP1R15A, PPP1R9B, PPP3R1, PRDM10, PRDM16, PRELP, PRKAG2, PRR14, PRRC2A, PRRT1, PRSS23, PRTN3, PSD3, PTCRA, PTEN, PTK7, PTPN7, PTPRCAP, PTPRJ, RAB11FIP1, RAB1A, RAB24, RAB27A, RAB34, RAB8B, RACK1, RAD51B, RAG1, RAG2, RAPGEF1, RARA, RASA3, RAVER1, RBM45, RCAN1, RCC2, RELL1, RFTN1, RGCC, RGS10, RGS17, RIMS3, RIN2, RNF19A, RNF44, RPH3A, RPL12, RPL13, RPL31, RPS6KB2, RPTOR, RUSC1, S100A9, S100P, SATB1, SBNO2, SCAF1, SEC61A1, SELPLG, SEMA4B, SEMA6B, SERPINF1, SFSWAP, SGPL1, SH2B2, SH2D4B, SH3BP5, SH3BP5L, SH3PXD2B, SHC1, SIK3, SINHCAF, SIX5, SLAMF8, SLC19A1, SLC1A5, SLC24A4, SLC25A23, SLC2A1, SLC2A6, SLC43A1, SLC43A2, SLC47A1, SLC49A3, SLC50A1, SLC6A12, SLC7A11, SLC7A5, SLC9A1, SLC9A9, SLCO4A1, SMAD3, SMAD6, SMAP2, SMC4, SMCO4, SMIM3, SNAP47, SNRPB2, SNTB1, SNX20, SNX5, SOCS3, SORT1, SP1, SPACA9, SPATA12, SPG7, SPHK2, SPMIP2, SRBD1, SRGAP2, SSH1, ST14, ST8SIA5, STARD3, STAT5A, STK16, STK24, STK38L, STOML2, STUB1, STXBP4, SUMF2, SUSD6, SYNGR1, SYNPO, TACC1, TBC1D14, TBC1D16, TBCD, TC2N, TCEA3, TCP11L1, THADA, THOC7, TK2, TLCD1, TLE3, TMBIM6, TMEM140, TMEM181, TMEM216, TMEM250, TMEM79, TMEM88, TMPRSS13, TNFRSF1B, TOP2B, TP53INP1, TPST1, TRA2B, TRAK2, TRAPPC12, TREM1, TREM2, TRERF1, TREX1, TRIM27, TRIM35, TRIM8, TRIP6, TRPC4AP, TRPV1, TSPAN14, TSPAN4, TSPO2, TSPOAP1, TTYH2, TUBA1B, TUBA1C, TVP23A, TXLNA, TXNDC11, TYMP, UBAC2, UBALD2, UBE2N, UBE4B, UFD1, ULK3, URB1, USE1, USP21, UTY, VARS1, VIM, VPS52, VPS54, WDR90, WIPI2, WLS, XPNPEP1, ZC3H3, ZC3HAV1L, ZFHX3, ZIC2, ZKSCAN1, ZMIZ1, ZMYND8, ZNF217, ZNF267, ZNF280B, ZNF365, ZNF414, ZNF423, ZNF500, ZNF598, ZNF692, ZNF710, ZP1

Column: epi-9-1212-s02.xls-Top1000genenames-UCSC_REFGENE_NAME_1
Genes (87): ACOT7, AHRR, ANKRD44, ARHGAP26, ARHGEF7, ARIH2, BANP, C10orf105, C10orf95, C8orf58, CALR, CCDC12, CD68, CDC42BPB, CELF2, CHD8, CHLSN, DGKZ, DLEU7, DMTN, DNAJB6, EBF1, EIF4G1, EP400, ETV6, FAM50B, FCRLB, FKBP5, GFI1, GLB1, GLRX, GNG7, GRK6, GSAP, HDAC4, HEXIM1, IRS2, JARID2, KCNQ1, KRT80, LDLRAD4, LRP5, MAD1L1, MAP2K3, MPO, MSI2, NFE2L2, NFE2L3, NKG7, NSD1, ODAD4, OSBPL5, PFKFB3, PILRA, PLBD1, PLXNA4, PMAIP1, PRKAG2, PRTN3, PTCRA, PTPN7, PTPRCAP, RNF44, RPH3A, RPTOR, S100P, SATB1, SLC1A5, SLC2A1, SLC49A3, SMC4, SNTB1, SP1, STAT5A, STK38L, SYNGR1, SYNPO, TBCD, TREM1, TRERF1, TRIP6, TRPV1, VPS52, WDR90, ZMIZ1, ZNF500, ZNF710

Column: epi-9-1212-s02.xls-Top1000genenames-UCSC_REFGENE_NAME_2
Genes (17): CALR, CD68, FKBP5, HDAC4, HEXIM1, MAD1L1, NSD1, PRKAG2, PTPN7, PTPRCAP, RNF44, SLC1A5, STAT5A, SYNGR1, TBCD, TRERF1, ZNF710

Column: epi-9-1212-s02.xls-Top1000genenames-UCSC_REFGENE_NAME_3
Genes (7): FKBP5, HDAC4, MAD1L1, PRKAG2, SLC1A5, STAT5A, TBCD
